Gene lists read by software from the paper's tables and supplementary files (Rummagene). Names were converted to human gene symbols, whatever the organism studied; row order is not kept.

Genes (10): KDR, PECAM1, SELE, ITGB3, CD38, CDH5, FGFR2, SDC1, CD14, CD34
Column: oncotarget-08-34298.nxml--Antigens
Caption: Patients fulfilling the International Myeloma Working Group diagnostic criteria (International Myeloma Working Group, **2**)  Phenotypic characterization of MMECsVEGFR2Tie2CD61CD144CD34FGFR2CD105CD38CD31CD62ECD138CD14

Genes (978): ALDOC, DBI, PITX2, TLE4, JOSD2, RNF130, TLK1, CFD, TMEM230, MRPS24, SDCBP, MMADHC, ANKRD37, DNAJC24, ADAMTS1, BAZ2B, DNAJC4, CERS6, EXOSC8, SNAPC1, MBOAT7, ATP5PF, DTNA, CAMSAP2, THBS2, TBL2, AKR1B1, COL13A1, JKAMP, PCID2, QRFPR, RIOK2, TBC1D20, CHUK, PSMC1, STK17B, KCTD20, SULF2, NUAK1, ILF2, NQO1, SLC40A1, PCDH18, KCTD3, TUBB3, SLK, MRPL20, HSDL2, C1orf198, TJP2, DPCD, SPPL2A, USP10, SLC14A1, AKR1B10, GOLGA5, HSPA1B, AKR1B15, PKM, HOXC8, NMB, EIF3F, TKT, KRT34, TACSTD2, PIN1, CDC34, TMEM101, SGIP1, C1orf122, UBA3, FADS1, GJA1, TGFBR3, MMP11, NCKAP5L, KRT16, BMP6, GANAB, PCSK7, DYRK2, VEGFA, HSD17B12, RAB1A, CPT2, CD151, HSPH1, PHLDB1, USP3, FZD1, MCU, CD9, GBA1, PSMA2, CD46, RHOU, GEMIN6, ZC3H3, RNF141, DPP9, RSPRY1, FAM168B, S100A4, POLRMT, CD58, NT5DC2, HECTD1, STAMBPL1, CCDC125, SRGAP1, GSK3B, TRAM2, TMEM43, SLC11A2, HSPB6, DNAJA2, PLEKHB2, RAB33A, SLC25A5, KANK2, TNFRSF12A, HSPA8, RNASEK, JUNB, SPRY2, GAPDH, NEU1, MAPK6, ZDHHC9, RPL26L1, OSMR, CXorf38, GNB1, C1QTNF1, SDSL, MYH9, INIP, COA8, DCTN4, ANK3, BLTP3A, LSM5, EFEMP2, CSRP2, ADGRL2, OLFML3, MAP3K6, CD248, TNFRSF1B, MKNK2, COXFA4L2, SH3GLB2, TOP2A, ANKIB1, MT1X, MRPL34, PEX11B, HACL2, PRRT3, TMEM245, KIT, DUSP3, ZNF91, GRPEL1, PKNOX1, DGCR6, PNPO, TMBIM4, RYK, SSH2, GLTP, CLIC3, VCP, ROR1, OGA, CTIF, RAB24, CDC23, GLOD4, CLDND1, ZMAT3, KRT10, TACC1, NCLN, S1PR3, C6orf89, C5orf46, PRELID1, SNRPA, UBXN2B, F2R, EVA1A, TNFAIP3, HOXA5, TOX2, TAGLN, SLC2A5, CHCHD2, KDELR3, ZNF622, EIF4H, CYB561A3, PSMB7, POLD4, ALG5, PTK2, RHBDF1, ZNF721, HCFC1R1, MAP1S, GNAI2, MAT2A, CRYBB2, CD44, RRP7A, ALDH7A1, GNPNAT1, ZNF329, TRAFD1, SULF1, PPP4C, ALPP, COL12A1, PPP2R5E, TMEM147, NUP42, PLPP5, TSPAN17, RGMB, EGR3, UAP1, LAGE3, G6PC3, NT5C, LPP, NUBPL, SGSM2, NCEH1, METAP2, TRIB3, AGO2, MT2A, MIMS2, IFI6, MT1A, SEC13, SASH1, AMZ2, TMEM185B, MSANTD3, STK38, STK32B, DBNL, PAFAH1B3, HSPB1, CS, ATP2B1, TAP1, NDUFV2, NCOA3, SRPX2, EI24, ING2, DDIT3, SCPEP1, CCDC25, SERPINB2, IDH1, TGM2, CEP55, LGALS3, PCYOX1, MRPL48, TRAK1, LPXN, ATP6V0E1, TBCB, TSEN2, PLEKHG4, SBDS, CNTNAP1, B9D1, ACTR2, OXTR, COX7C, DACT1, HSD11B1L, RGS7, LRP1, DUSP5, DCBLD1, ITGB1BP1, NCOR2, SEC61A1, COMMD2, SCRG1, ELOVL6, TRIB2, S100A3, TIGAR, HSD17B6, JARID2, ACTB, NID2, COX7B, FABP5, SOX4, IDH2, HSD17B10, FNDC4, STXBP6, SLC7A5, H1-10, CNOT7, SLC22A17, BRI3, EFNB2, TMEM106C, SLC22A3, CAD, SNX22, PDCL3, EFHD2, LDHA, LMCD1, PDCD2, EMC3, BAIAP2L1, GPT2, PGM1, FBLN1, ASAP1, SNX25, PLOD3, RO60, VPS37C, EDN1, ERAP2, FMC1, NDUFS5, KLC1, IFI27L1, ALDH1A3, LAMA4, ACVR2A, STC1, EXTL2, STK4, CCDC106, TFE3, TSEN34, TSPYL1, GPC4, GLS, DYRK4, WASF2, TPGS2, CYGB, HERPUD1, FAM120A, ACTN4, ATRAID, JAM2, TM4SF1, RPS6KC1, ACAA1, PRTFDC1, BAZ1A, NDFIP1, ARF1, TMEM171, MAP4K4, UTP14A, ZFPL1, HMOX1, CKAP4, MFSD11, WEE1, IL18, H2AC6, TMEM41B, ESM1, MRAP2, PRXL2C, TPK1, CAPNS1, MAFB, CYB5D1, CKB, SHISA5, APEX1, SMARCA4, OLFML2B, KAZALD1, PTGIS, EFEMP1, MXRA8, DENND4C, PPP3CC, PAXX, RANGAP1, TMEM160, SYNJ2BP, PCOLCE, SLC39A14, CTCFL, HDDC3, ABHD5, USP24, FBXL2, SZRD1, GPRC5A, PSMA6, PYCR2, HNRNPUL2, TTL, PLXDC2, TDG, VWA5A, MRPL13, LANCL2, GTF3C3, FAM174A, ESD, SARNP, GLA, COL8A2, IFI16, LTBP2, NDUFA3, ACTG1, CAVIN3, TRAK2, ADIRF, KCNK2, NIPAL3, CKAP5, ALX1, EPS8, SLC35E1, TUBA1B, TBPL1, ITPRIP, FSCN1, CNKSR3, EFCAB14, EMD, GNG11, CTSL, EVA1C, REXO2, CALR, COPB2, TAX1BP3, TRIM28, ZFP36, GALNT2, CANT1, CHSY1, CSNK2A2, ADGRL4, IQGAP1, ITGA11, PREP, STK39, MYL9, SERPINE1, ME2, FSTL3, RAPGEF2, NT5E, CDC25B, NCOA4, ANAPC5, TAGLN2, PAAF1, SDHC, NNMT, TFPI2, CDC42EP4, PTK7, ANXA1, CBLB, ERMARD, DCLK1, EVI5, PACSIN3, SIL1, ZC3H12C, ELK1, ZFYVE26, ENO2, KLHDC3, ERGIC2, PSMG1, DKK3, FARSB, ELP2, DICER1, MINDY3, MTMR14, CTSK, ENO1, NMT2, LAMTOR2, MTIF3, AXL, MT1M, SLC7A14, SORT1, C9orf78, SLC25A1, HLA-DMA, BZW2, UROS, DKC1, CDKN1B, COL11A1, XXYLT1, ANTXR2, LIMS2, RCOR3, ALG13, RPS2, ABI3BP, PSMD2, SLC24A3, NR2F2, MAP1B, HLA-B, PYCR1, CAPRIN2, ATL3, DCTN5, TXN, WTIP, RDH11, MYOF, FAM241A, PRICKLE1, GLYR1, GRK5, HMBS, HTATIP2, LIMCH1, SNRK, FAM3C, WASF3, HACL1, MC1R, LONP1, RALGAPA1, CHD9, NFIA, GAS6, PHPT1, MAF, TMEM154, C8orf33, PINK1, YBX3, DDB2, MSRB1, RALB, COL4A2, FLOT2, GDI2, DYNLT1, A4GALT, TMEM150A, DPH5, TMEM184C, NXN, IGF2BP2, ROCK2, DEPP1, ZCCHC24, ZNF148, TNS1, BUD31, TSC22D1, SYVN1, PHF13, STYXL1, TRAPPC8, ITPRID2, PBX3, ARCN1, MLEC, MID1IP1, PTGR1, VCAN, CDH13, XYLT2, POPDC3, ANKRD33, BEST1, KRT7, CLCN7, ITGA3, COMMD8, HSP90AB1, DCTD, CNRIP1, ARHGEF12, DKK1, AKR1C3, RSPH3, OSBP, IL7R, IGFBP4, ARHGDIB, ZSWIM8, TRAM1, AZI2, NLRP8, GCNT3, ARF4, EHD4, ETV6, FLG, HECTD3, PPM1F, SPP1, DCBLD2, DAP, LURAP1L, USP42, ST8SIA1, CEP15, TBC1D9B, TCTA, ALS2, GYPC, DAGLB, FNDC1, PDCD5, SH3PXD2B, OSTF1, C4orf46, MTSS1, XPO7, SLC31A1, MRPL40, ATP8B2, TMEM123, TFPI, CXCL8, YIPF3, B3GALT2, ENTPD7, MDH1, TSC22D3, RHOD, SNRNP27, ABHD14B, COL6A3, C11orf87, BMP4, MEGF6, KIF1C, FOSL1, ARL1, CTSB, DAG1, PCGF1, ANKRD40, DYNLRB1, CLDN11, BTN3A2, PPP1R14A, RPS4X, ZNF770, ANKRD29, LARP6, MPPE1, DNAAF10, PDIA5, RPS19BP1, MANF, UBE2Q2, WSB1, SUN2, BACE2, DIP2B, COMP, MFAP4, FAM167A, HBP1, CCND1, HNRNPAB, SNX2, ACOT2, SUMF2, ARRDC4, TAOK1, RPL9, OSR1, PIM1, THY1, CALCOCO2, CHPF2, TTC17, PHF11, NAPB, HIPK2, ANGPTL4, EPAS1, TCEA3, CBX1, TPM2, SDF4, SMARCE1, STX7, FAM180A, CHPT1, NBPF20, NT5DC1, PGBD3, PAMR1, SPTAN1, C2orf69, C6orf136, SERPINA3, LAMC1, PEDS1, ID3, DNAJB4, SCHIP1, NFX1, HECW2, FBLN5, VSIR, KRTAP1-5, TOMM7, TOR1A, PTPRG, ENC1, OAT, TPBG, UGDH, CHST14, C5orf15, MTR, EFHD1, LBH, MPHOSPH10, HSPA9, PLAT, ASPSCR1, NAP1L5, LOXL1, EEF1B2, RPN1, HNRNPR, TRAP1, EZR, SDC2, TVP23B, ADCY4, PTMS, PTGDS, MSH6, CCNG1, FOXO4, MTMR9, TPM1, PPP2CB, TMEM97, MRC2, ORMDL1, ABRAXAS1, CFL1, AP1S2, SMAP2, TTC4, DIS3L, FHOD1, RDX, USP9X, PFDN1, SC5D, EML1, SELENOM, MIDN, USP49, RHBDD2, OSBPL8, KDSR, GPX8, SLC30A1, STK40, CHIC2, MRPS6, MAGT1, MAP4K5, PRDX2, CTNNBL1, SIX2, MT1G, HUWE1, RECK, DYNLT2B, DNAJC9, ARL2, TNS3, PGK1, TMEM167B, PIAS4, APOO, RC3H2, BGN, VAT1, TGOLN2, NTN4, ATAD2, SNX16, STUB1, WBP2, ESYT2, EIF3B, ALDH3A1, ACTR6, HSPE1, MYC, FNDC3B, CTSC, ITGA5, FAR2, DAB2, CSNK1D, SMCO4, ASAP3, STRN3, NPR2, LMF2, AAGAB, KIFAP3, WFS1, SLC25A14, DCAF7, DHX16, SPIRE1, MICB, MIF, TUBB4B, C1QTNF5, DOCK10, MAP3K1, RBMS2, CENPN, SRP68, POLR3A, RDH5, TSC22D2, SLC25A4, CYB5B, MLF2, EMP1, GLIPR2, EIF4G2, FLNA, NIPSNAP1, CIRSR, VPS45, USP39, SLC2A12, ENTREP3, CREB3L2, ALPL, PHAX, STRADB, PHLDA1, ZNHIT3, ATP2A2, TALDO1, PERP, ABCA1, RBX1, POMGNT1, XPO5, LEPROT, TBK1, ZNF394, SSPN, CDR2L, KLF4, NDUFB3, PPP1R2, PRUNE2, PAIP2, GXYLT1, DENND6A, DIABLO, GTF2H5, ODC1, AP1M1, WASHC3, INHBE, FCRLB, TMEM254, FHOD3, PAPOLA, RNASEL, PLA2G15, P4HA1, ISOC2, MRPS10, AIDA, JMJD8, XRCC5, BIN1, TP53BP1, SOD1, MPHOSPH8, SDF2L1, FAM43A, EEF1D, GLRB, FAM222B, SNX29, LACC1, ZNF14, HSPB7, CUL2, MACROH2A1, BTBD3, ATP5ME, VPS41, RNASEH1, MCEE, CRISPLD2, DHX33, LAMTOR4, RPL29, ACTA2, OSGIN1, MEOX2, FCHO2, SIRPA, PXDC1, PRMT6, KRTAP1-3, EXTL1, MEX3D, HAPLN3, CARD19, VCL, CYP26B1, AMD1, CITED2, PLS3, CENPK, SLIT2, MT1E, BEND6, KLHDC2, RNASET2, NME3, DSEL, ANTXR1, CNN1, NECTIN3, SPRY1, SLC37A4, MTMR4, APP, PMEPA1, ADSL, RSL24D1, SLC61A1, ZNF738, TBC1D13, SLC2A1, FAAP20, HMGB2, DHRS4, YWHAH
Column: oncotarget-08-34298-s002.xls-gene_analysis-SYMBOL
Caption: siRNA cells by gene expression profiling analysis. Among the significantly modulated genes [(190 genes (**Supplementary Table 1**]

Genes (934): KDSR, ZSWIM8, ZNF91, CCDC25, TOMM7, ADGRL4, DCTD, OSBPL8, COMP, HECTD1, B3GALT2, SH3GLB2, TACC1, LARP6, GJA1, COMMD2, TVP23B, ILF2, TAP1, MTSS1, TAX1BP3, COX7C, PHPT1, S100A3, TMEM41B, PDIA5, MCEE, GTF2H5, GLIPR2, HSPA9, PMEPA1, KRTAP1-3, XPO5, MT1G, EFEMP1, ESYT2, UBXN2B, TPK1, ABRAXAS1, HMOX1, HMBS, PLOD3, NUAK1, IFI27L1, SLC22A17, CAPRIN2, FADS1, CREB3L2, PKNOX1, SNX29, GCNT3, SPRY2, PPP2R5E, SLC2A5, CFD, GLA, ACVR2A, CCDC106, NT5DC1, SLC25A1, STK38, TUBB4B, LTBP2, HACL2, MACROH2A1, NUP42, PRDX2, TRIB2, USP39, NIPAL3, FBLN5, MYH9, GNPNAT1, XRCC5, FAM3C, SLC35E1, HSPE1, SNAPC1, LAMC1, DAGLB, XYLT2, TMEM101, GPX8, SASH1, MSH6, NDUFB3, CDC25B, ZNHIT3, AP1S2, SMARCE1, KRT16, EIF4G2, PEX11B, DDIT3, FNDC4, USP49, TLE4, F2R, TMEM167B, PTMS, CHUK, BAIAP2L1, ALX1, CENPN, INHBE, NFX1, DAB2, DNAAF10, METAP2, WASF2, SPRY1, OLFML3, PSMC1, SLC24A3, HSPB7, RO60, SPP1, DKK3, RCOR3, ATL3, KLF4, IFI16, RANGAP1, TKT, COL11A1, EZR, ACTA2, MTMR14, CTIF, CRISPLD2, FHOD3, RPS4X, NDUFV2, TLK1, ANKRD29, CTSK, EIF3F, KRT10, ABHD5, CD9, UTP14A, STRN3, EVA1A, EFEMP2, THY1, MAP4K4, MTR, EFHD1, MYL9, YWHAH, MAF, IGF2BP2, HSP90AB1, NQO1, TFE3, PTGDS, USP3, SERPINA3, PHF11, PTGIS, MT1X, DNAJC9, CTCFL, MRPS24, COL6A3, TAGLN, MANF, CDC34, CNRIP1, ARF4, DCTN4, ZFPL1, RPL29, MAT2A, FBLN1, LIMCH1, HUWE1, AZI2, DOCK10, PCGF1, SULF2, RIOK2, ACTR6, PCYOX1, GYPC, MAP3K1, THBS2, RHBDD2, KANK2, EMP1, POMGNT1, SDC2, PRMT6, EIF4H, PLPP5, SLC2A1, MPHOSPH8, UAP1, H2AC6, MICB, PAFAH1B3, SRP68, PPM1F, RPN1, CFL1, DBI, MTIF3, STK17B, SIRPA, DPP9, TM4SF1, ZNF329, SOX4, SLC14A1, MRPL48, YIPF3, DSEL, PERP, UBA3, JOSD2, VCL, SNRNP27, PGBD3, MMP11, RAB33A, NT5E, USP42, SEC61A1, KAZALD1, CD58, PLAT, TGOLN2, SGIP1, TSC22D2, TGFBR3, ELK1, SLC31A1, ANKRD33, CAPNS1, TFPI2, MT1A, DPCD, PPP4C, CHCHD2, PRELID1, SPIRE1, STK32B, TPBG, GDI2, OSR1, TMBIM4, MAP1B, STK39, LBH, OXTR, EI24, LPXN, SLC25A14, CDC42EP4, OSMR, HSPB6, TMEM171, SYNJ2BP, DUSP3, MRPL34, FCRLB, C1QTNF1, CHPF2, PDCL3, ZNF394, RALB, PINK1, DIABLO, NDUFA3, SLC40A1, RNASEK, SHISA5, PYCR2, FNDC3B, BEST1, GXYLT1, MINDY3, PIAS4, VEGFA, A4GALT, BAZ2B, CHPT1, HSD17B6, KCTD3, DNAJA2, NT5DC2, ORMDL1, DHX16, TNFRSF12A, GLOD4, LMF2, TCEA3, SCRG1, BACE2, HBP1, USP9X, ADGRL2, CKAP4, TPM2, ENTPD7, COL8A2, CKB, TMEM185B, CKAP5, TDG, ASAP1, KIT, HAPLN3, HACL1, TPM1, COL4A2, ESD, ARL1, AKR1B10, ABHD14B, IDH1, ATAD2, CENPK, TBL2, RPL26L1, ADAMTS1, PAIP2, PYCR1, SLC37A4, EXOSC8, DACT1, EIF3B, FHOD1, DAP, UBE2Q2, DIP2B, MRC2, EFCAB14, VCAN, ANKRD37, S100A4, CDC23, TMEM160, H1-10, IL18, SLC7A5, HSD17B10, RPS6KC1, MMADHC, HIPK2, TSPAN17, CYGB, TGM2, MTMR4, MXRA8, ZNF622, CLDN11, S1PR3, DENND4C, RSL24D1, CHSY1, TMEM106C, ELP2, EEF1D, LAGE3, ARL2, NFIA, STAMBPL1, RDH11, ATP5ME, CYB561A3, SH3PXD2B, HNRNPUL2, COPB2, FOXO4, SLC61A1, HSD17B12, IL7R, RBMS2, OSGIN1, SIL1, HNRNPR, NT5C, PITX2, GRK5, SORT1, UROS, ETV6, SEC13, SLC22A3, GPC4, LOXL1, LGALS3, NID2, HDDC3, KCTD20, NR2F2, CHIC2, ALDH7A1, ING2, PSMA2, ROR1, TNFAIP3, TNFRSF1B, COL13A1, PRRT3, YBX3, NCKAP5L, NDFIP1, TJP2, RC3H2, LRP1, VCP, ROCK2, FAM167A, MFSD11, CCDC125, ERGIC2, KDELR3, MKNK2, SLC11A2, ACTN4, CTNNBL1, PAPOLA, TOP2A, CALCOCO2, EDN1, DKK1, PHF13, PDCD5, UGDH, SNRK, REXO2, TBC1D9B, POLRMT, ATP2A2, DCAF7, AIDA, SMAP2, GAPDH, SLK, TAOK1, CAMSAP2, EXTL2, SDCBP, DCBLD2, PCSK7, DUSP5, MAP3K6, HLA-DMA, NBPF20, MSRB1, TXN, VAT1, VPS41, TSEN2, CSRP2, TBPL1, COMMD8, OLFML2B, ELOVL6, MIDN, KRTAP1-5, FNDC1, TRAK2, PTGR1, NCOA4, ANGPTL4, CTSC, GNAI2, AKR1B15, DKC1, MYC, PCOLCE, MDH1, PTPRG, AGO2, DCBLD1, HSD11B1L, RYK, TBK1, MLEC, WBP2, ZC3H12C, ZFP36, KLHDC2, PREP, EEF1B2, HOXA5, PLEKHB2, TMEM97, CYP26B1, CNTNAP1, GNG11, FOSL1, ATP8B2, FLNA, OGA, FABP5, DHX33, CS, CITED2, HMGB2, GANAB, RNASEH1, NAPB, CCND1, ANXA1, PLS3, LDHA, P4HA1, NMT2, BUD31, DHRS4, PTK2, CD151, SNX2, HOXC8, DDB2, RHBDF1, LAMA4, DYNLT2B, ISOC2, HSPB1, CD46, MT2A, TNS3, RAB24, KIF1C, FARSB, FZD1, CRYBB2, EPS8, TTL, MEGF6, DYRK4, AMZ2, SOD1, MEX3D, PAMR1, PRICKLE1, TTC4, TMEM147, NME3, JARID2, CPT2, RGMB, EMC3, TSC22D3, SDSL, PRUNE2, RHOD, BTN3A2, SDF4, MRPS6, FAM180A, ZNF738, GEMIN6, MAP1S, SPTAN1, PIN1, LEPROT, SRPX2, MT1M, ALG5, ARHGEF12, PDCD2, SIX2, NUBPL, ITGA11, ADSL, VPS37C, TACSTD2, NCOR2, PLXDC2, CNKSR3, EXTL1, DCTN5, BRI3, SLC25A5, GALNT2, NCLN, ARCN1, MEOX2, GLS, VPS45, ALS2, IGFBP4, COX7B, HSPH1, IFI6, FAM174A, QRFPR, DTNA, SPPL2A, NLRP8, APP, PGK1, ABCA1, CAVIN3, ITGA5, RGS7, EML1, CBX1, CYB5D1, CNN1, CERS6, MRPL40, FBXL2, TAGLN2, ZNF14, ENTREP3, RDX, ACAA1, ITPRID2, WTIP, GNB1, CLDND1, DGCR6, OSTF1, MAP4K5, LAMTOR2, CAD, EVI5, ALDH3A1, TRAFD1, PPP1R2, STYXL1, CTSB, NECTIN3, DNAJC4, PFDN1, RAB1A, RNASET2, EPAS1, TUBB3, BZW2, USP24, NTN4, SNX16, COXFA4L2, WSB1, SDHC, MAFB, ALDOC, WEE1, KLHDC3, MFAP4, TCTA, ANKRD40, CCNG1, CYB5B, RALGAPA1, NEU1, OSBP, GAS6, TBCB, CD248, PHAX, ACTG1, ADCY4, SARNP, ST8SIA1, BMP4, SC5D, TSC22D1, GPRC5A, SLC25A4, CTSL, TMEM150A, CIRSR, PEDS1, CBLB, PTK7, DIS3L, RAPGEF2, USP10, PRTFDC1, SELENOM, AP1M1, TMEM154, ANKIB1, JAM2, LPP, CSNK1D, ALDH1A3, ANK3, STX7, SYVN1, MID1IP1, AMD1, STK4, NMB, LMCD1, DYRK2, PKM, RRP7A, DYNLT1, ASAP3, ACTB, ZMAT3, NCEH1, HERPUD1, GSK3B, HSPA1B, HNRNPAB, KLC1, ANAPC5, KRT34, CXCL8, ATP2B1, NNMT, TMEM123, FAM43A, NXN, TRAM2, CEP55, DAG1, ALPL, KCNK2, TSEN34, PPP3CC, SGSM2, BLTP3A, WASF3, JUNB, PBX3, DPH5, AAGAB, ERAP2, APOO, CD44, RBX1, GOLGA5, HSPA8, C1QTNF5, GTF3C3, FAM168B, SLC2A12, HLA-B, WFS1, MC1R, ENO2, IDH2, SLIT2, PLA2G15, NDUFS5, SERPINB2, EFNB2, HECW2, SLC7A14, CANT1, HSDL2, RECK, HECTD3, SSH2, CNOT7, EHD4, AXL, PHLDA1, CLCN7, MBOAT7, STC1, MYOF, GRPEL1, MAGT1, ACTR2, ARF1, ANTXR2, STXBP6, PSMA6, AKR1C3, MPHOSPH10, TALDO1, LANCL2, RSPRY1, PIM1, HTATIP2, SLC30A1, ARRDC4, SSPN, TP53BP1, FSTL3, DYNLRB1, TNS1, APEX1, MRPS10, SCPEP1, MTMR9, PACSIN3, PGM1, MRPL13, EFHD2, LONP1, EMD, CSNK2A2, SERPINE1, IQGAP1, BMP6, B9D1, FSCN1, TMEM43, JMJD8, KRT7, SLC39A14, ZFYVE26, AKR1B1, SMARCA4, RDH5, ACOT2, ZDHHC9, DBNL, XPO7, SDF2L1, PNPO, TTC17, ZNF770, SUMF2, SUN2, CHST14, BEND6, STUB1, SNX25, RNF141, TRAK1, TRAM1, RPL9, FMC1, TBC1D13, POLR3A, GLTP, CUL2, NPR2, MPPE1, NCOA3, RPS2, G6PC3, DICER1, TRAP1, GLRB, ZCCHC24, RNASEL, ENO1, OAT, MRPL20, SULF1, NIPSNAP1, ATP6V0E1, RPS19BP1, CDR2L, PCDH18, TRIM28, PPP1R14A, ALG13, SRGAP1, BIN1, STRADB, BGN, MAPK6, GLYR1, FAR2, PLEKHG4, PAAF1, GPT2, FCHO2, POLD4, SNX22, DCLK1, ATP5PF, FAM120A, BTBD3, MIF, GBA1, TMEM184C, MLF2, STK40, HCFC1R1, POPDC3, CHD9, PSMD2, ALPP, FLOT2, EGR3, RNF130, RSPH3, ARHGDIB, SBDS, BAZ1A, CDKN1B, ZC3H3, TUBA1B, ABI3BP, NAP1L5, PSMG1, CLIC3, WASHC3, CALR, MT1E, LIMS2, COL12A1, RHOU, ESM1, DNAJB4, ODC1, TFPI, ASPSCR1, FLG, LSM5, ITGB1BP1, ME2, TRAPPC8, ITPRIP, CDH13, VWA5A, MCU, SNRPA, KIFAP3, PPP2CB, SCHIP1, ENC1, ANTXR1, PCID2, DENND6A, PHLDB1, ITGA3, PSMB7, ID3, ZNF721, DNAJC24, TOR1A, TRIB3, TSPYL1, ZNF148, TBC1D20
Column: oncotarget-08-34298-s002.xls-gene_analysis-ILMN_GENE
Caption: siRNA cells by gene expression profiling analysis. Among the significantly modulated genes [(190 genes (**Supplementary Table 1**]

Paper: PMC5470968
